Paper: PMC8238868
Source: Rummagene, which extracts columns of genes from supplementary tables. Genes are given as human symbols even where the study used another organism, and not in the table's order.

Column: v1.xml-Table_1-Gene_affected_by_a_mutation
Genes (33): ALPL, ATP7A, ATP8B1, BTK, CEP290, CFTR, COL6A2, DMPK, ELP1, FAH, FKTN, GAA, HBB, HGSNAT, HNRNPDL, HTR2C, HTT, ISCU, LAMB3, LDLR, LMNA, MAPT, MECP2, NPC1, PCDH15, PINK1, RAVER2, RNPC3, SMN1, STK11, TRAPPC2, TREM2, WT1
